Gene lists read by software from the paper's tables and supplementary files (Rummagene). Names were converted to human gene symbols, whatever the organism studied; row order is not kept.

Genes (2374): AAGAB AAK1 ABAT ABCA2 ABCA5 ABCA7 ABCB1 ABCB10 ABCB7 ABCB8 ABCD2 ABHD15 ABHD17A ABHD17B ABHD2 ABHD3 ABI1 ABI3 ABRAXAS1 ABTB3 ACAA1 ACAP1 ACAP2 ACBD5 ACOT8 ACP1 ACSL5 ACSS1 ACTL9 ACTR2 ACTR3 ACTR5 ADA ADA2 ADAM10 ADAM19 ADAM22 ADAM8 ADAMTS10 ADAMTS17 ADAP1 ADAR ADARB2 ADAT2 ADCY7 ADD1 ADD3 ADGRE5 ADGRG1 ADGRG3 ADGRG5 ADRB2 AEBP2 AFM AGAP2 AGK AGL AGPAT4 AGPS AGTPBP1 AIP AJM1 AK1 AK5 AKAP5 AKAP7 AKAP8 AKNA AKR1C4 AKT1 AKT2 AKT3 ALAS2 ALG6 ALOX5AP AMIGO3 AMMECR1 ANAPC1 ANGEL2 ANGPT2 ANGPTL6 ANKH ANKIB1 ANKMY1 ANKMY2 ANKRA2 ANKRD11 ANKRD12 ANKRD13D ANKRD17 ANKRD23 ANKRD27 ANKRD28 ANKRD36 ANKRD36C ANKRD44 ANKRD49 ANKZF1 ANO9 ANTXRL ANXA2R ANXA6 AOAH AP1G2 AP2A1 AP2B1 AP3B1 AP4B1 AP4S1 AP5Z1 APBA2 APBB1 APBB1IP APC API5 APMAP APOBEC3F APOBEC3G APOBEC3H APOBR APOL6 APOLD1 ARAP1 ARAP2 ARB2A AREG ARF6 ARFGAP2 ARFGEF1 ARG1 ARHGAP1 ARHGAP15 ARHGAP25 ARHGAP26 ARHGAP27 ARHGAP30 ARHGAP4 ARHGAP45 ARHGAP9 ARHGDIB ARHGEF1 ARHGEF3 ARHGEF6 ARHGEF9 ARID1A ARID1B ARID2 ARID3B ARID4B ARID5A ARID5B ARIH2 ARK2C ARL15 ARL4C ARL6IP4 ARL6IP6 ARPC2 ARPC5L ARRB2 ARRDC5 ARSG ARSK ASB7 ASCL2 ASH1L ASPM ASPSCR1 ASTL ASXL2 ATAD1 ATAD2 ATAD2B ATE1 ATF7IP ATG12 ATG13 ATG16L1 ATG16L2 ATG2A ATG4D ATG5 ATM ATOSA ATP10A ATP11B ATP2A3 ATP2B1 ATP2B4 ATP5F1C ATP6V1G2 ATP8A1 ATP8B2 ATP8B4 ATR ATRX ATXN1 ATXN7L3B AUTS2 AVL9 AXIN1 AZIN1 B3GAT1 B4GALT1 B4GALT4 B4GALT6 BABAM2 BAG5 BANP BATF BAZ1A BAZ2A BBX BCAS3 BCAS4 BCDIN3D BCL11B BCL2 BCLAF1 BCLAF3 BCR BDP1 BFSP2 BICD2 BICDL1 BICRAL BIN1 BIN2 BIRC6 BLK BLM BLTP1 BMAL1 BNC2 BOD1L1 BORCS5 BPGM BPI BPTF BRD10 BRD2 BRD4 BRD7 BRDT BRF1 BROX BRS3 BRWD1 BRWD3 BTAF1 BTBD1 BTBD10 BTG1 BTLA BTN3A1 BTN3A2 BTN3A3 BUB1 BUB1B BUB3 BUD13 BUD23 C10orf95 C11orf21 C11orf65 C12orf42 C12orf75 C13orf46 C16orf54 C19orf12 C19orf84 C1GALT1 C1orf21 C1orf35 C1orf56 C21orf91 C2CD3 C2orf69 C3orf38 C4orf50 C9orf57 C9orf85 CA5B CA7 CAAP1 CAB39 CACNA1I CACYBP CALCB CAMK1D CAMK2G CAMK4 CAMKMT CAMKV CAP1 CAPN10 CAPN15 CAPRIN1 CARD11 CARD8 CARF CARMIL2 CARMIL3 CARNMT1 CARNS1 CARS1 CARS2 CASC3 CASK CASP1 CASP8 CATSPERB CBLB CBX7 CCDC102A CCDC136 CCDC152 CCDC186 CCDC66 CCDC69 CCDC7 CCDC82 CCDC88B CCDC88C CCDC90B CCDC91 CCL3 CCL3L1 CCL4 CCL4L2 CCL5 CCM2 CCND2 CCND3 CCNH CCNT1 CCR2 CCR5 CCR6 CCR9 CCS CCSER2 CD160 CD164 CD2 CD200R1 CD207 CD226 CD244 CD247 CD27 CD28 CD300A CD37 CD38 CD3D CD3E CD3G CD40LG CD44 CD47 CD48 CD5 CD52 CD53 CD58 CD6 CD69 CD7 CD70 CD79B CD8A CD8B CD96 CDADC1 CDC123 CDC14A CDC42SE1 CDC42SE2 CDC7 CDH12 CDHR1 CDHR2 CDIN1 CDK11A CDK11B CDK12 CDK13 CDK17 CDK5R1 CDK5RAP2 CDK6 CDKAL1 CDKN2A CDKN2D CDR2 CDS2 CDYL CEACAM18 CEACAM21 CEACAM3 CELF2 CELSR3 CEMIP2 CENPC CENPF CENPK CEP120 CEP131 CEP192 CEP250 CEP350 CEP43 CEP44 CEP72 CEP78 CEP85L CERK CERS4 CFAP97D2 CFLAR CGAS CGGBP1 CHD1 CHD3 CHD8 CHI3L2 CHIC1 CHMP6 CHODL CHORDC1 CHST11 CHST12 CHST2 CHSY3 CHUK CIAO1 CIDEB CIMAP2 CLASP1 CLDND1 CLEC2B CLEC2D CLIC3 CLIP4 CLK1 CLK4 CLNK CLSTN3 CMC1 CMC2 CMIP CNOT2 CNOT4 CNOT6L CNOT7 CNR2 CNST CNTRL COIL COLGALT2 COLQ COP1 COPB1 COPS6 COPS7B CORO1A COX20 CPNE7 CPQ CPSF6 CPT1A CRACR2A CRBN CRCP CREBBP CRELD2 CREM CRLF3 CROCC CRTAM CRTC2 CRTC3 CRY1 CRYBG1 CRYBG2 CRYGB CSE1L CSGALNACT2 CSK CSNK1G2 CST7 CSTF2T CTAGE1 CTBP1 CTBP2 CTC1 CTDP1 CTLA4 CTSC CTSG CTSW CUL3 CUTC CWF19L2 CX3CR1 CXCR1 CXCR2 CXCR3 CXCR4 CXCR6 CXXC5 CXorf58 CYBA CYBC1 CYFIP2 CYLD CYP4F3 CYRIB CYSLTR2 CYTH1 CYTH4 CYTIP D2HGDH DAXX DCAF15 DCAF5 DCK DCPS DDHD1 DDX10 DDX17 DDX23 DDX51 DDX55 DDX6 DDX60 DDX60L DEF6 DEFA3 DEFA4 DEFB113 DEK DENND1B DENND1C DENND2D DENND4A DENND4B DENND6A DGKA DGKD DGKK DGKQ DGKZ DGUOK DHRS1 DHTKD1 DHX36 DHX37 DHX38 DIAPH1 DIDO1 DIP2A DIPK1A DIS3L DMAP1 DMTF1 DNAH1 DNAJB1 DNAJB14 DNAJB6 DNAJC1 DNAJC21 DNAJC27 DNASE1 DNHD1 DNMT1 DOCK10 DOCK11 DOCK2 DOCK8 DOK2 DOP1B DPEP2 DPF3 DPH7 DRAXIN DRC2 DRD3 DROSHA DTHD1 DTL DTNB DTNBP1 DUS1L DUSP2 DUSP5 DYM DYNLT1 DYRK1A DYRK2 DZIP3 E2F3 EAPP EDARADD EEF1A2 EEIG1 EEIG2 EFHD2 EFL1 EHD1 EHMT1 EIF3A EIF3H EIF4E EIF4E3 EIF4G3 ELF1 ELF4 ELL ELMO1 ELOVL5 ELOVL6 ELP3 ELP4 EMB EML2 EML4 ENO3 EOMES EPB41 EPB42 EPC1 EPDR1 EPG5 EPS15 EPS15L1 EPSTI1 ERAP2 ERBIN ERCC3 ERCC6 ERMN ERMP1 ERN1 ERO1B ESR2 ESYT2 ETFRF1 ETS1 ETV7 EVI2A EVI2B EVL EXOC2 EXOC4 EXOC7 EZH2 F2R F2RL2 FAF1 FAM107B FAM111A FAM117A FAM13B FAM168B FAM169A FAM217B FAM222B FAM228B FAM3C FAM76B FAM78A FANCA FANCB FANCF FANCI FASLG FBXL17 FBXL4 FBXO11 FBXO3 FBXO33 FBXO34 FBXO41 FBXO44 FBXO46 FBXW2 FBXW4 FBXW5 FBXW7 FBXW8 FCGR3A FCGR3B FCHO1 FCHSD1 FCMR FCRL3 FCRL6 FCRLB FERMT3 FGD3 FGFBP2 FGFBP3 FGFR1OP2 FGR FLI1 FLNA FMNL1 FMR1 FNBP1 FOXD2 FOXN2 FOXN3 FOXO1 FRMPD3 FRYL FSD1 FUBP1 FUS FUT7 FUT8 FXYD5 FYB1 FYN G2E3 GAB3 GABPB1 GABPB2 GAK GALC GALM GALNT10 GALNT11 GALNT3 GALNT6 GALNT7 GAR1 GATA3 GATAD2A GATAD2B GBF1 GBP2 GBP3 GBP5 GCH1 GCNA GCSAM GDPD1 GDPD5 GFI1 GFOD1 GGNBP2 GHSR GID8 GIMAP2 GIMAP4 GIMAP6 GIMAP7 GINS4 GIPR GIT2 GK5 GLCCI1 GLG1 GLIPR1 GLMN GLRX2 GLS GLT6D1 GLYR1 GMCL1 GMDS GMFG GMIP GML GMNN GMPR2 GNAL GNAO1 GNAT1 GNB1 GNB5 GNG2 GNGT2 GNLY GNPAT GNPTAB GOLGA7B GOLGA8B GOLGA8O GOPC GP6 GPAT2 GPATCH8 GPBP1 GPCPD1 GPHRB GPI GPR132 GPR142 GPR155 GPR171 GPR174 GPR18 GPR19 GPR65 GPR68 GPRIN3 GPSM3 GPX7 GRAMD1B GRAP2 GREM2 GRIPAP1 GRK2 GRK5 GRK6 GSAP GSDMB GSE1 GSK3B GTF2B GTF3A GTF3C1 GTF3C3 GUF1 GUSB GZMA GZMB GZMH GZMK GZMM H1-10 H1-3 H1-4 H1-5 H2AC11 H2AC12 H2AC25 H2AC6 H2AC8 H2AZ2 H2BC11 H2BC13 H2BC26 H2BC9 H3C12 H3C13 H4C6 H4C9 HACD4 HAGH HARS1 HARS2 HAT1 HAVCR1 HAVCR2 HBA1 HBA2 HBP1 HBQ1 HBS1L HCFC1 HCLS1 HCN2 HCST HDAC1 HDAC4 HDAC9 HDDC2 HEATR9 HECA HELB HELZ HELZ2 HENMT1 HERC1 HERC4 HERC5 HERC6 HERPUD2 HEXD HEXIM1 HGS HIPK1 HIRA HIVEP2 HIVEP3 HLA-A HLA-B HLA-C HLA-DOB HLA-E HLA-F HLTF HMGB2 HMOX2 HNRNPA2B1 HNRNPC HNRNPD HNRNPDL HNRNPF HNRNPH1 HNRNPUL1 HOXB2 HOXC13 HOXC4 HPF1 HS3ST3B1 HSF1 HSF2 HSF5 HSH2D HSP90AA1 HSPA1L HSPA8 HSPA9 HSPH1 HTT HUWE1 HYCC2 IAH1 ICAM2 ICAM3 ICE1 ICOS ID2 IDH2 IDI1 IFI16 IFI44L IFNG IFNL1 IGF2R IGHMBP2 IKBKB IKBKE IKZF1 IKZF2 IKZF3 IL10RA IL12RB1 IL12RB2 IL17C IL18R1 IL18RAP IL19 IL21R IL23R IL26 IL27RA IL2RB IL3 IL7R IL9R ILKAP IMMT INKA2 INO80E INPP4A INPP4B INPP5D INSL3 INSL4 INSRR INSYN2B INTS11 INTS2 INTS4 INTS6 INTS6L INTS9 IP6K2 IPCEF1 IQCB1 IQGAP1 IQGAP2 IQSEC1 IRAG2 IRAK4 IRF1 IRF4 IRF7 IRGM ISG20 ITCH ITGA4 ITGAD ITGAE ITGAL ITGAM ITGAX ITGB1BP1 ITGB2 ITGB7 ITK ITM2A ITPK1 ITPKB ITPR1 ITPRIPL1 ITSN2 IVNS1ABP IWS1 JADE1 JADE2 JAK1 JAK3 JAKMIP1 JAKMIP2 JAML JARID2 JAZF1 JOSD1 KANSL1 KAT2B KAT6A KAT6B KATNA1 KATNAL1 KCNA2 KCNA3 KCNAB2 KCNK12 KCNQ5 KDM2B KDM4C KDM5A KDM6A KDM7A KHNYN KIAA0586 KIF13B KIF19 KIF20B KIF21A KIF21B KIF22 KIF2A KIF5C KIN KIR2DL1 KIR2DL3 KIR2DL4 KIR3DL1 KIR3DL2 KLC1 KLF12 KLF13 KLF2 KLHDC4 KLHL12 KLRB1 KLRC1 KLRC2 KLRC3 KLRC4-KLRK1 KLRD1 KLRF1 KLRG1 KMT2A KMT2C KMT2D KMT2E KMT5B KNL1 KPNA1 KPNA5 KPNA6 KRABD4 KRAS KRI1 KRT72 KRT73 KRT81 L1CAM L3MBTL3 LAG3 LAIR2 LANCL1 LAPTM5 LASP1 LASP1NB LAT LAT2 LATS1 LAX1 LBR LCK LCMT1 LCOR LCORL LCP1 LCP2 LDAH LEF1 LEMD3 LEPROTL1 LFNG LGALS8 LGALS9B LGALS9C LGR6 LIG1 LIG3 LILRB1 LIM2 LIN54 LINGO2 LINGO3 LIPC LIPE LITAF LLGL2 LMAN1L LMBRD1 LMF1 LMF2 LMNB1 LMO4 LNPEP LOC102724023 LPAR2 LPAR5 LPCAT1 LPGAT1 LPIN1 LPIN2 LPXN LRBA LRCH3 LRFN1 LRFN2 LRIF1 LRIG2 LRP8 LRRC28 LRRC37A3 LRRC40 LRRC43 LRRC47 LRRC75A LRTM2 LSM14A LSP1 LTA LTB LTB4R LY9 LYAR LYN LYRM1 LYST LYZL6 LZTFL1 M6PR MAD1L1 MAGED1 MAGEE1 MAGT1 MALT1 MAN1A1 MAN1A2 MAN2A1 MAN2B2 MANEA MAP2K2 MAP2K6 MAP3K4 MAP3K5 MAP4K1 MAPK1 MAPK9 MAPRE2 MARCHF8 MARCHF9 MARF1 MARK2 MAST3 MAT2B MATK MAU2 MAX MBD5 MBNL1 MBNL3 MBP MBTD1 MBTPS1 MCCC2 MCF2 MCM6 MCM8 MCMBP MCOLN2 MCTP2 MCUB MDFIC MDGA1 MDM4 MEAF6 MECP2 MED10 MED12 MED12L MED15 MED6 MEI1 METRNL METTL18 METTL6 METTL9 MEX3C MFNG MFSD6 MGAM MGAT4A MGAT5 MGMT MIA2 MICAL1 MICB MICU2 MIDN MIER1 MKI67 MKRN3 MLC1 MLLT11 MLLT3 MLLT6 MMAA MMP25 MNAT1 MOB3A MON1B MORC3 MOV10 MPHOSPH8 MPHOSPH9 MPO MPP7 MPPE1 MPZL3 MRE11 MREG MRPL1 MRPL10 MRPL48 MRPS6 MS4A3 MSI2 MSL2 MSL3 MSN MTMR8 MTMR9 MTNAP1 MTOR MTR MTRF1 MTSS1 MVD MX1 MX2 MXD4 MYBL1 MYCBP2 MYH9 MYLIP MYO1F MYO1G MYO3B MYO5A MYO9B MYOG MYOM2 MYRF MYSM1 MZB1 N4BP2L1 N4BP2L2 NAA50 NAE1 NAP1L2 NAP1L4 NARF NASP NBEAL2 NBPF11 NBPF19 NCALD NCAM1 NCAPD2 NCAPD3 NCAPG NCBP1 NCK2 NCKAP1L NCOA1 NCOA2 NCOA3 NCOR1 NCOR2 NCR1 NCR3 NDC80 NDE1 NEDD9 NEFM NEK1 NEK7 NELL2 NEMP1 NEMP2 NF2 NFATC2 NFATC2IP NFATC3 NFKBIB NFU1 NFYC NGLY1 NHERF1 NIBAN1 NIN NIPAL3 NIPBL NKG7 NKTR NKX6-2 NLGN3 NLRC3 NLRC5 NLRP1 NLRP2 NLRP6 NLRP7 NMT2 NMUR1 NNT NOL10 NOL4L NOL8 NOL9 NOP14 NOP58 NOSIP NPAT NPC1 NPIPB5 NPRL2 NPTXR NPVF NR2C2 NR3C1 NRBP1 NRDC NSD1 NSF NSMCE4A NSUN2 NSUN6 NT5C NT5C3A NT5DC1 NTNG2 NTRK1 NUDCD3 NUGGC NUP133 NUP210 NUP214 NUP35 NUP88 NUP98 OAS2 OASL ODF2 OFD1 OGA OGDH OGFOD3 OGT OLFM4 OPA1 OPRM1 OR4D1 OR4X2 OR51L1 ORC2 OSBPL3 OSBPL5 OSBPL7 OSBPL8 OSTF1 OSTM1 OTULIN OXCT1 OXNAD1 P2RY10 P2RY11 P2RY4 P2RY8 P4HTM PABIR2 PACS1 PACSIN1 PADI4 PAFAH2 PAG1 PAN3 PANK2 PANK3 PARG PARP1 PARP11 PARP15 PARP16 PARP4 PARP8 PARVG PATL2 PAXX PBX4 PBXIP1 PCED1B PCGF3 PCGF5 PCM1 PCNT PCNX1 PCNX2 PCSK7 PCYT1A PDCD1 PDCD2 PDCD4 PDE3B PDE4A PDE7A PDGFD PDHA1 PDK3 PDPR PDZD4 PDZD8 PEX1 PEX14 PEX26 PFKP PGAP6 PGGHG PGM1 PGP PGPEP1 PHC3 PHF10 PHF19 PHF20 PHF21A PHIP PHOSPHO1 PHOX2B PHRF1 PHTF2 PIAS1 PICALM PIF1 PIGF PIGG PIGK PIGU PIGX PIK3AP1 PIK3C3 PIK3CA PIK3CD PIK3CG PIK3IP1 PIK3R1 PIK3R5 PILRB PIM1 PIM2 PIP4K2A PIP4K2C PITPNC1 PKN1 PLAAT3 PLAC8 PLCB1 PLCB2 PLCG2 PLCH2 PLCL2 PLCXD2 PLEK PLEKHA2 PLEKHF1 PLEKHG3 PLGLB1 PLXDC1 PMAIP1 PMPCB PMS2 PNISR PNMA3 POC1B POFUT4 POLE2 POLG POLR1B POLR1H POLR2A POLR2B POLR3A POLR3C POLR3E POP5 POTED POU2F2 POU4F3 PPARA PPHLN1 PPIAL4G PPIL2 PPIL3 PPM1B PPM1G PPM1K PPM1L PPM1M PPM1N PPP1CA PPP1CC PPP1R10 PPP1R12A PPP1R16B PPP1R2 PPP1R21 PPP1R35 PPP2R2B PPP2R2D PPP2R5A PPP2R5C PPP2R5E PPP3CA PPP3CC PPP4R2 PPP4R3A PPP6R1 PPP6R2 PPP6R3 PPTC7 PRAMEF15 PRDM1 PRDM2 PRDM8 PREX1 PRF1 PRG2 PRIM1 PRIM2 PRKAA1 PRKACB PRKAR2A PRKCA PRKCB PRKCH PRKCQ PRKD2 PRKX PRMT2 PRMT9 PROK2 PROSER1 PROX2 PRP4K PRPF38A PRPF38B PRPF8 PRPS2 PRPSAP2 PRR33 PRR5 PRR5-ARHGAP8 PRR5L PRRC2A PRRC2B PRRC2C PRSS2 PRSS21 PRSS57 PSD2 PSD4 PSIP1 PSMA3 PSMA5 PSMB9 PSME4 PSPC1 PSTPIP1 PTBP3 PTCH1 PTDSS1 PTGDR PTGER2 PTGER4 PTGES2 PTK2B PTP4A2 PTPN11 PTPN2 PTPN22 PTPN4 PTPN6 PTPN7 PTPRA PTPRC PTPRJ PTTG1 PUM1 PUM2 PXN PYHIN1 PZP QTGAL QTMAN R3HDM1 RAB11FIP4 RAB14 RAB22A RAB27A RAB27B RAB29 RAB33A RAB37 RAB38 RAB39B RAB4A RAB8B RABGAP1L RAC2 RAD51B RAF1 RALGAPA1 RALGDS RAP1A RAP1B RAP1GAP2 RAP1GDS1 RAPGEF1 RASA1 RASA2 RASA3 RASAL3 RASGEF1A RASGRF2 RASGRP1 RASGRP2 RASSF1 RASSF3 RASSF5 RBAK-RBAKDN RBBP6 RBCK1 RBFOX3 RBL1 RBL2 RBM12B RBM14-RBM4 RBM23 RBM33 RBM38 RBM39 RBM5 RC3H1 RCHY1 RCOR3 RCSD1 RDM1 REL RELCH RESF1 REST RETREG3 REXO4 RFC1 RFC4 RFLNB RFPL2 RFTN1 RFX1 RFX3 RFX4 RFX6 RFX7 RGL2 RGL4 RGPD1 RGS1 RGS10 RGS14 RGS19 RGS3 RGS9 RHBDF2 RHOF RHOH RIC8B RICTOR RIGI RIN3 RINL RIPOR2 RLN1 RMND5A RMP64 RNASEH2B RNF113A RNF115 RNF125 RNF126 RNF139 RNF149 RNF157 RNF166 RNF167 RNF168 RNF17 RNF19A RNF213 RNF216 RNF34 RNF38 RNF44 RNF8 RNGTT RNMT RNPEPL1 ROCK1 RORA RPA2 RPAP3 RPE RPP30 RPP38 RPS6KA1 RPS6KA3 RPS6KA5 RRAS2 RRM2 RSBN1 RSBN1L RSF1 RSRP1 RSU1 RTP5 RUNX1 RUNX2 RUNX3 S100A7 S100B S100PBP S1PR4 S1PR5 SACM1L SAFB SAMD10 SAMD3 SAMD9 SAMD9L SAMSN1 SARAF SARM1 SASH3 SBF1 SBK1 SBNO1 SCAF11 SCAF8 SCAMP3 SCAP SCLT1 SCML4 SDF4 SEC22A SEC31B SECISBP2 SEL1L3 SELL SELPLG SEMA4D SENP1 SENP7 SEPSECS SEPTIN1 SEPTIN6 SEPTIN7 SERGEF SERPINB9 SETBP1 SETD1A SETD1B SETD2 SETD3 SETX SF1 SF3B2 SFI1 SFMBT2 SFSWAP SFXN1 SGMS1 SGPL1 SH2D1B SH2D2A SH2D3C SH3BGRL SH3KBP1 SHFL SHISAL2A SHLD1 SIDT1 SIGIRR SIK3 SINHCAF SIPA1 SIPA1L1 SIRAL2 SIRPG SIRT2 SIRT3 SIRT5 SIRT7 SIT1 SKAP1 SLA SLA2 SLAIN1 SLAIN2 SLAMF1 SLAMF6 SLAMF7 SLC10A7 SLC12A6 SLC14A1 SLC15A4 SLC16A6 SLC16A7 SLC1A7 SLC20A1 SLC22A12 SLC25A20 SLC25A26 SLC25A38 SLC25A42 SLC25A45 SLC25A53 SLC27A2 SLC27A4 SLC2A1 SLC35A5 SLC35E3 SLC38A1 SLC38A10 SLC38A9 SLC39A10 SLC44A2 SLC4A10 SLC4A1AP SLC4A4 SLC4A7 SLC4A8 SLC52A1 SLC60A2 SLC7A5 SLC9A6 SLC9A8 SLC9A9 SLCO4C1 SLF1 SLFN12L SLFN13 SLFN5 SLIRP SLTM SMAP1 SMAP2 SMARCA2 SMARCC1 SMC3 SMCHD1 SMG1 SMIM24 SMYD2 SMYD3 SMYD4 SNAI3 SNAP47 SNRK SNRNP200 SNRNP35 SNRNP70 SNRPA1 SNW1 SNX11 SNX20 SNX5 SOCS1 SOCS4 SORL1 SOS1 SP100 SP110 SP140 SP140L SP3 SP4 SPACDR SPAST SPATA32 SPCS3 SPDYE2 SPDYE5 SPECC1 SPINK2 SPIRE2 SPOCK2 SPON2 SPSB3 SPTSSB SRBD1 SRGN SRPK1 SRPK2 SRSF10 SRSF7 SRSF8 SS18 SSBP3 SSBP4 SSH2 SSX1 SSX2IP ST3GAL1 ST3GAL4 ST6GAL1 ST8SIA4 ST8SIA6 STAG1 STAG2 STAMBP STAMBPL1 STAP1 STARD3 STARD4 STAT4 STAT5B STIM1 STIM2 STIP1 STK10 STK17A STK17B STK24 STK26 STK38 STK39 STK4 STN1 STRIP1 STT3B STX1A STX8 STXBP3 STXBP5 STYK1 SUCLG1 SUCLG2 SUCO SULT1B1 SUN2 SUPT6H SUPV3L1 SUSD1 SUSD3 SUZ12 SYAP1 SYNE1 SYNE2 SYNGR1 SYNGR3 SYNRG SYT11 SYTL1 SYTL2 SYTL3 TAB1 TACC3 TADA2A TAF11 TAF15 TAF1B TAF2 TAF3 TAF7 TAF8 TAFA1 TAGAP TAMM41 TANK TAOK3 TAPBPL TARS3 TBC1D1 TBC1D10A TBC1D10C TBC1D20 TBC1D22A TBC1D31 TBC1D32 TBC1D5 TBCC TBCCD1 TBCD TBKBP1 TBL1X TBX21 TBXAS1 TC2N TCAF2 TCF25 TCF3 TCF7 TCP11L1 TDP1 TDRD15 TDRD3 TDRD7 TEFM TENM1 TENT2 TENT4A TENT4B TENT5C TEP1 TERF1 TERF2 TES TESC TESPA1 TET1 TEX10 TEX264 TEX28 TF TFDP2 TFEB TFR2 TG TGFB1 TGFBR1 TGFBR3 TGFBRAP1 TGOLN2 THEMIS THEMIS2 THOC3 TIGIT TIMD4 TIPRL TKTL1 TLE4 TLK1 TM2D1 TM2D3 TMC6 TMC8 TMCO2 TMCO4 TMED4 TMEM131L TMEM154 TMEM156 TMEM181 TMEM184C TMEM185A TMEM222 TMEM223 TMEM229B TMEM242 TMEM244 TMEM267 TMEM71 TMEM86B TMIGD2 TMPO TMSB15B TMUB1 TMX4 TNF TNFAIP3 TNFAIP8 TNFRSF14 TNFRSF18 TNFRSF1B TNFRSF4 TNFRSF9 TNFSF8 TNIK TNIP1 TNIP3 TNK2 TNKS2 TNRC6B TNRC6C TOGARAM2 TOP2B TOR1AIP1 TOX TPD52 TPK1 TPST2 TRABD TRADD TRAF1 TRAF3IP3 TRAF5 TRANK1 TRAPPC10 TRAPPC2 TRAPPC6B TRAPPC8 TRAPPC9 TRAT1 TRERF1 TRIM14 TRIM22 TRIM23 TRIM33 TRIM37 TRIM4 TRIM46 TRIM5 TRIM62 TRIM66 TRIP4 TRMT61B TRMU TRPV2 TSC22D3 TSC22D4 TSEN54 TSG101 TSHZ1 TSNARE1 TSPAN14 TSPAN2 TSPAN32 TSPAN5 TSPOAP1 TTC13 TTC14 TTC16 TTC22 TTC24 TTC38 TTC39B TTC39C TTLL3 TUBGCP4 TUT4 TUT7 TXK TXNDC16 TYW1 TYW1B UBA2 UBA6 UBAC2 UBASH3A UBASH3B UBE2E3 UBE2N UBE2O UBE3B UBQLN1 UBR1 UBR2 UBXN7 UCHL3 UGP2 UHRF1 UHRF2 UIMC1 UNC13D UNC45B UNC50 UNKL UPF3B URGCP URI1 USB1 USP15 USP20 USP24 USP25 USP28 USP3 USP34 USP37 USP38 USP39 USP47 USP9Y UTP25 UTRN UTS2 UTY UXS1 VAMP1 VAMP4 VANGL1 VAPB VAV1 VAV3 VCPIP1 VIPR2 VIRMA VNN1 VNN2 VOPP1 VPS11 VPS13B VPS13C VPS26A VPS26B VPS29 VPS36 VPS37B VRK1 VTA1 VTI1A WAC WAS WDR1 WDR26 WDR37 WDR59 WDR7 WDR76 WDR88 WDSUB1 WHAMM WIPF1 WNK1 WNT10B XAF1 XAGE5 XCL1 XCL2 XKR6 XPA XPC XPO6 XRN1 XRRA1 XYLT1 YAF2 YARS1 YES1 YIPF4 YIPF6 YLPM1 YPEL1 YTHDC1 YWHAB YWHAZ ZAP70 ZBED4 ZBP1 ZBTB14 ZBTB37 ZBTB6 ZC3H12A ZC3H18 ZC3H8 ZC3HAV1 ZCCHC17 ZCCHC18 ZCCHC7 ZDHHC17 ZDHHC18 ZDHHC20 ZDHHC24 ZEB2 ZFAND3 ZFP36L2 ZFP90 ZFPM1 ZFR2 ZFX ZFYVE19 ZFYVE28 ZGRF1 ZHX2 ZMYND8 ZNF101 ZNF107 ZNF12 ZNF143 ZNF148 ZNF195 ZNF213 ZNF217 ZNF25 ZNF257 ZNF26 ZNF260 ZNF266 ZNF276 ZNF292 ZNF318 ZNF319 ZNF335 ZNF33B ZNF362 ZNF365 ZNF367 ZNF394 ZNF407 ZNF439 ZNF44 ZNF445 ZNF48 ZNF490 ZNF510 ZNF519 ZNF568 ZNF569 ZNF573 ZNF589 ZNF594 ZNF595 ZNF600 ZNF611 ZNF623 ZNF639 ZNF644 ZNF683 ZNF7 ZNF718 ZNF721 ZNF746 ZNF75A ZNF780B ZNF786 ZNF791 ZNF80 ZNF808 ZNF81 ZNF821 ZNF827 ZNF830 ZNF831 ZNF836 ZNF91 ZNF92 ZNRF2 ZRSR2 ZSCAN25
Column: media-9.xlsx-NK_cell_up-feature

Genes (1495): A1BG A2M A4GALT AARSD1 AASS ABCB10 ABCC9 ABCG4 ABI2 ABLIM2 ACAN ACHE ACSM4 ACSS3 ACTA2 ACTB ACTG1 ACTG2 ACTN1 ACTN4 ADAM11 ADAM19 ADAM33 ADAM9 ADAMTS1 ADAMTS10 ADAMTS12 ADAMTS14 ADAMTS2 ADAMTS4 ADAMTS5 ADAMTS7 ADAMTS9 ADAMTSL2 ADAMTSL3 ADAP2 ADARB2 ADCY1 ADCY3 ADCY5 ADCY6 ADCYAP1R1 ADD3 ADGRA2 ADGRB1 ADGRD1 ADGRF5 ADGRG6 ADGRL2 ADGRL3 ADIRF ADRA1D ADRA2B ADRA2C AEBP1 AFAP1 AFAP1L2 AFF2 AGAP1 AGMO AGPAT5 AGT AGTR1 AHDC1 AHNAK AHRR AIF1L AIPL1 AKAP12 AKT3 ALDH1L2 ALDOC ALKAL2 AMOTL1 AMPH ANGPT1 ANGPT2 ANK1 ANK2 ANKRD10 ANKRD34C ANKRD44 ANKRD62 ANO1 ANO4 ANO6 ANTXR1 ANXA6 AOC3 AOPEP AP3M2 APBA1 APBB2 APCDD1 APOLD1 AR ARHGAP1 ARHGAP10 ARHGAP15 ARHGAP17 ARHGAP24 ARHGAP26 ARHGAP29 ARHGAP32 ARHGAP42 ARHGAP44 ARHGAP6 ARHGDIB ARHGDIG ARHGEF12 ARHGEF17 ARHGEF25 ARHGEF40 ARHGEF7 ARHGEF9 ARID1B ARSI ARSJ ARTN ASAP1 ASIC2 ASNS ASPN ATG13 ATL1 ATN1 ATP10A ATP10D ATP1A2 ATP1B2 ATP2B3 ATP2B4 ATP8B1 ATRNL1 ATXN7L1 AUTS2 AVPR1A AXL B4GALNT1 BACH2 BAHCC1 BAIAP2L2 BARX1 BATF3 BBS9 BBX BCAR1 BCAS3 BCHE BCL2 BCL6 BCL9L BGN BLTP1 BMP2 BMP8B BMPER BMPR1A BRMS1L BRSK1 C11orf96 C1QTNF1 C1QTNF2 C1R C1S C1orf54 C20orf202 C2CD2 C2orf72 C3orf70 C8orf88 C9orf153 CAB39L CABP1 CACNA1C CACNA1D CACNA1H CACNA2D1 CACNB2 CACNG3 CADM1 CALD1 CALHM5 CAMK1 CAMK1D CAMK2A CAMK2D CAMK2N1 CAMK4 CAMSAP2 CAND2 CARMIL1 CATSPERT CAV1 CAV2 CAVIN3 CBFA2T3 CBLB CC2D2A CCDC102B CCDC107 CCDC136 CCDC192 CCDC3 CCDC50 CCDC68 CCN1 CCN2 CCN5 CCND2 CCR10 CD248 CD4 CDC14B CDC42BPA CDC42EP2 CDC7 CDH13 CDH19 CDH20 CDH6 CDHR3 CDK18 CDK6 CDK8 CDKAL1 CDKL1 CDS2 CDX1 CENPP CEP112 CEP350 CERS6 CFAP206 CFDP1 CFH CHD6 CHD9 CHGA CHM CHN1 CHRD CHST1 CHST2 CHST3 CHST8 CHSY1 CIB4 CITED4 CLASP2 CLEC11A CLIC4 CLIP2 CLMN CLSTN2 CLTCL1 CMTM5 CNGA1 CNN1 CNN3 CNNM2 CNOT12 CNR1 CNTN4 CNTNAP1 COBLL1 COL12A1 COL14A1 COL15A1 COL18A1 COL1A2 COL21A1 COL25A1 COL26A1 COL27A1 COL3A1 COL4A1 COL4A2 COL5A1 COL5A2 COL5A3 COL6A1 COL6A2 COL6A3 COL7A1 COLEC11 COLGALT2 COPG2 CORO1C COX11 COX4I2 COX7A1 COXFA4L2 CPA4 CPA5 CPAP CPE CPED1 CPM CPQ CPS1 CPSF6 CREB3L2 CREB5 CRIM1 CRIP2 CRISPLD2 CRMP1 CRTC3 CSHL1 CSNK1E CSPG4 CSPP1 CSRP2 CST3 CTDSPL CTNNA3 CTSO CTTNBP2 CTU2 CXCL10 CXCL9 CXorf66 CYGB CYP11B1 CYP2E1 CYP7B1 CYTH3 DAAM2 DAB2IP DACH1 DACT1 DACT3 DAPK3 DBH DBNDD2 DCBLD1 DCLK2 DCLK3 DCUN1D4 DDAH1 DDIT4L DDR2 DEFA3 DEFB124 DENND2A DENND2B DENND3 DENND5A DGKG DGKH DGKI DIAPH2 DICER1 DIP2C DIRAS3 DKK3 DLC1 DLG5 DLL3 DLX6 DMD DMPK DMRT2 DNAJC6 DOCK11 DOCK6 DOK6 DORIP1 DPF1 DPP10 DPYSL2 DST DSTN DTX3 DUSP14 DUSP29 DUSP4 DYNC1I1 DYNC2H1 DYRK2 DZIP1 EBF1 EBF2 EBF3 EBF4 ECE1 ECEL1 ECM1 ECM2 ECRG4 EDIL3 EDNRA EDNRB EFEMP2 EFHC1 EFHD1 EFNA3 EFS EGFL6 EGFLAM EHD1 EHD2 EHD3 EIF5A2 ELAVL3 ELK1 ELOVL4 EMILIN3 EMX2 ENAH ENDOD1 ENOX1 ENPEP EOGT EPAS1 EPB41L1 EPB41L2 EPHA3 EPHX4 EPN2 EPS8 ERC1 ERCC6L2 ERFE ESAM ESPNL ETS1 ETV1 ETV5 EVA1B EXOC2 EXOC6B EXOG EXT1 EXTL3 EZR F10 F2R FADS2 FADS3 FAM110B FAM114A1 FAM13C FAM153A FAM162B FAM228A FAM241A FAM9B FANCC FAR2 FARP1 FAT1 FBLIM1 FBN1 FBXL3 FBXL7 FBXO17 FBXO21 FDCSP FER FERMT2 FETUB FEZ1 FEZ2 FGD1 FGD4 FGF1 FGF14 FGF2 FGFR4 FHL1 FHL2 FHL5 FIGN FILIP1 FILIP1L FJX1 FKBP10 FKBP5 FLNA FMNL3 FMO3 FNDC3B FOCAD FOXD1 FOXF1 FOXF2 FOXL1 FOXS1 FPGT-TNNI3K FRMD3 FRMD4A FRMD4B FRMD6 FRY FRZB FSIP1 FSTL1 FSTL3 FTO FXYD1 FXYD6 FYN FZD1 FZD10 GAB1 GABBR1 GABRA2 GABRB2 GALNT16 GARNL3 GAS6 GATM GBE1 GBGT1 GBP1 GCFC2 GDAP1 GDF11 GEM GGT7 GH1 GHR GJA4 GJC1 GLI3 GLS GNA11 GNAI1 GNAL GNAO1 GNB3 GNG12 GOLGA6L1 GOLGA6L2 GOLGA6L4 GOLGA8O GOLM1 GPC1 GPC4 GPHN GPI GPM6B GPR158 GPR161 GPR162 GPR173 GPR176 GPR20 GPR61 GPR63 GPSM1 GPX3 GPX6 GRAMD2B GRID1 GRIP2 GRK3 GRK5 GRP GSTA5 GUCY1A1 GUCY1A2 GUCY1B1 H2AJ HAAO HABP4 HAO2 HAP1 HAPLN1 HAPLN2 HAPLN3 HCFC2 HDAC5 HEPH HES4 HES7 HEY2 HEYL HFM1 HGF HIC1 HIGD1B HIP1 HIPK2 HIVEP2 HOOK3 HOXB2 HOXB3 HOXB5 HOXB6 HOXB7 HRC HRH2 HS6ST3 HSD3B1 HSPA12A HSPA1A HSPA1B HSPA2 HSPB1 HSPB7 HTR1B HTR1F HYCC1 ID3 ID4 IDS IFITM3 IFT43 IGF1R IGFBP2 IGFBP6 IGFBP7 IHO1 IL17REL IL22 IL24 IMMP2L IMPA2 INAFM1 INKA1 INKA2 INMT INPP4B INPP5A INSC IP6K3 IQCM IQSEC3 IRAG1 IRF2BP1 IRS1 ISCA1 ISYNA1 ITGA1 ITGA4 ITGA7 ITGA8 ITGB1 ITGB5 ITIH5 ITM2C ITPR1 ITPRIPL2 ITSN1 JADE1 JADE3 JAG1 JAKMIP2 JAM3 JMJD1C JPH2 KALRN KANK2 KANK3 KAT6B KATNAL1 KAZN KCNAB1 KCNB1 KCNC4 KCNE4 KCNIP3 KCNJ6 KCNJ8 KCNK16 KCNK17 KCNK3 KCNK6 KCNQ4 KCNS3 KCNT1 KCNT2 KCP KCTD3 KHDRBS3 KIAA0040 KIAA1549L KIF5C KIF6 KIFAP3 KIRREL1 KITLG KLF12 KLF14 KLF17 KLF6 KLF9 KLHDC8B KLHL23 KLHL30 KLHL33 KLHL42 KLLN LACTBL1 LAMA2 LAMA4 LAMB1 LAMB2 LAMC1 LAMC3 LARGE1 LASP1 LBH LCAT LCLAT1 LCN1 LCORL LDAH LDB3 LDLRAD3 LEF1 LENEP LGALS1 LGALS3BP LGALSL LGI4 LGR4 LHFPL6 LIMA1 LIMS1 LIN7A LIX1L LMCD1 LMOD1 LMOD3 LONRF1 LOXL2 LPAR1 LPAR3 LPIN3 LPL LPP LRCH2 LRCH3 LRCOL1 LRP12 LRRC32 LRRC4B LRRC8C LRRFIP2 LRRN3 LRRTM4 LURAP1L LYPD6 LZTS1 MAGEA11 MAGEA8 MAGED2 MAGI2 MAGI3 MAML2 MAML3 MANEA MAP1B MAP1LC3A MAP2 MAP3K20 MAP3K5 MAP4 MAP4K3 MAP4K4 MAP4K5 MAP7D3 MAP9 MAPK10 MAPRE2 MARCKS MARCKSL1 MARK1 MASP1 MAST2 MAT2A MATCAP1 MATN3 MBD5 MCAM MCTP2 MCU MED12L MED13L MEF2C MEF2D MEI1 MEIS1 MEIS3 MEST METAP1D METTL24 MEX3D MFGE8 MGAT5 MGP MICALL2 MICU3 MIPOL1 MKLN1 MLF2 MLLT3 MLLT6 MMP17 MOB3B MOCS1 MON2 MPDZ MPP4 MPRIP MRGPRF MRTFA MSI1 MSRB3 MT1A MT1M MTCL2 MTMR11 MTMR2 MTR MTSS2 MXRA8 MYADM MYH11 MYH9 MYL3 MYL6 MYL7 MYL9 MYLIP MYLK MYO10 MYO1B MYO1D MYO1E MYO3A MYOCD MYOF NAA11 NACAD NALCN NAP1L1 NBEA NBEAL1 NCALD NCK2 NCKAP1 NCKAP5 NCKIPSD NCOA1 NDN NDRG1 NDRG2 NDUFAF4 NDUFS4 NECTIN3 NEGR1 NES NEURL1B NEXN NF1 NFASC NFAT5 NFATC4 NFIA NGFR NHS NHSL1 NID1 NID2 NKD1 NLGN2 NLRP5 NMD3 NOTCH2 NOTCH3 NOTUM NOVA1 NPY1R NR1H4 NR2F1 NR2F2 NR3C1 NR4A1 NRARP NRCAM NRSN2 NRXN3 NT5DC2 NTMT1 NTN4 NTNG2 NTRK3 NUAK1 OAF OAZ2 OBP2A OBP2B OBSCN OLFM2 OLFML1 OLFML2B OLIG2 OPN4 OPTN OR10A6 OR10K2 OR1C1 OR52I2 OR5AU1 OR5B2 OSBPL5 OSBPL6 OTOGL OTUD7A OXNAD1 OXR1 P2RY14 P3H3 P3H4 PABPN1L PACSIN2 PAG1 PALD1 PALM PALM2AKAP2 PAPPA PARD3 PARD3B PARD6G PARM1 PARVA PAWR PBX1 PCBP3 PCCA PCDH1 PCDH18 PCDHA10 PCDHA11 PCDHA13 PCDHA2 PCDHA3 PCDHA4 PCDHA5 PCDHA6 PCDHA9 PCDHAC2 PCDHB10 PCDHB15 PCDHB16 PCDHGA5 PCDHGB1 PCED1A PCK1 PCOLCE PDE2A PDE3A PDE4C PDE5A PDE8A PDE8B PDGFA PDGFRB PDK4 PDLIM3 PDLIM5 PDLIM7 PDS5B PDZD2 PDZRN3 PDZRN4 PEA15 PEAK1 PEAR1 PELI1 PELI2 PELO PEX5L PFKM PGF PGM5 PGR PHC2 PHF21B PHLDA1 PHLDB1 PHLDB2 PHLPP1 PHYHIPL PI15 PIANP PID1 PIF1 PIGN PIK3CA PIK3R1 PIK3R4 PKD2 PKIG PKNOX2 PLA2G4C PLA2R1 PLAC9 PLAT PLCB1 PLCB4 PLCE1 PLCL1 PLEKHA2 PLEKHA5 PLEKHG2 PLEKHG3 PLEKHH2 PLEKHH3 PLOD1 PLPP7 PLPPR2 PLPPR4 PLS3 PLSCR4 PLXDC1 PLXND1 PMP22 PNPLA5 POGLUT3 POPDC1 PPFIA2 PPFIBP1 PPFIBP2 PPM1E PPM1L PPP1R12A PPP1R12B PPP1R12C PPP1R14A PPP1R9A PPP3CC PRDM11 PRDM6 PREX2 PRKAA2 PRKAR2B PRKCA PRKG1 PRLR PRND PRPH2 PRR16 PRRX1 PRRX2 PTBP2 PTCH1 PTEN PTGIR PTH1R PTK2 PTMS PTN PTP4A3 PTPN12 PTPN21 PTPRA PTPRD PTPRG PTPRK PURG PXDN PXYLP1 PYGM QTMAN RAB40A RAB41 RAB6B RAB8B RABGAP1 RAD51AP2 RADIL RALGAPA1 RAP2A RAPGEF2 RAPGEF5 RAPH1 RARB RASAL2 RASD2 RASGRP2 RASL10B RASL11A RASL11B RASL12 RBFOX1 RBFOX2 RBM20 RBM3 RBMS1 RBMS3 RBMXL2 RBPMS RBPMS2 RCAN2 RCSD1 REM1 RERG RET RETNLB RFTN1 RFTN2 RFX6 RGN RGS11 RGS16 RGS20 RGS4 RGS5 RGS6 RGS7BP RHBDF1 RHOB RHOQ RIF1 RIMS3 RMDN2 RND3 RNF112 RNF150 RNF152 RNF180 RNF182 RNF186 RNLS ROBO1 ROCK1 ROCK2 RORA RPL39L RPS6KA2 RRAD RRAS2 RSU1 RTL8B RTL8C RTN2 RTN4RL2 RUNX1T1 RUNX2 RUSC1 RXRG RYK RYR2 S1PR3 SALL1 SAMD14 SAMD4A SAMD5 SBDS SBF2 SCARF2 SCART1 SCGB2A2 SCMH1 SCN10A SCN3A SCN4B SCN7A SCRN1 SDC2 SEC23A SEC31A SELENOM SEM1 SEMA3A SEMA4C SEMA5A SEMA5B SEMA6D SENP6 SEPTIN11 SEPTIN4 SEPTIN7 SEPTIN8 SERP2 SERPINE1 SERPING1 SERPINH1 SERPINI1 SETBP1 SETD5 SGCA SGCB SGCE SGIP1 SH2D3C SH3BGRL SH3D19 SH3KBP1 SH3RF1 SH3RF3 SHC2 SHISA6 SHOX2 SHROOM2 SIPA1 SKAP2 SKIC3 SLC12A2 SLC12A4 SLC16A12 SLC22A17 SLC24A2 SLC25A18 SLC25A25 SLC2A4 SLC35B3 SLC35F1 SLC38A11 SLC38A2 SLC39A13 SLC43A1 SLC44A2 SLC4A4 SLC51B SLC6A1 SLC6A16 SLC6A5 SLC6A7 SLC6A9 SLC7A2 SLC8A1 SLC9A5 SLCO1C1 SLCO3A1 SLIT3 SLITRK2 SMAD5 SMARCA1 SMARCD3 SMC6 SMIM10L2B SMIM12 SMOC2 SMTN SMTNL2 SMURF1 SNAI2 SNRK SNX31 SNX33 SOBP SOCS2 SOD3 SON SORBS3 SORT1 SOX11 SOX13 SOX5 SOX6 SPARC SPARCL1 SPATA6 SPATS2L SPECC1 SPON2 SPRED1 SPRED2 SPRED3 SPRY1 SPRY2 SPRY4 SPTB SPTBN1 SPX SRSF10 SSBP2 SSBP3 SSC5D SSTR2 STAG1 STAMBPL1 STARD13 STARD9 STAT2 STAT4 STEAP4 STK3 STK38L STK39 STOM STOX1 STRADB STUM STX18 STXBP4 SUPT3H SV2A SYCP2 SYDE1 SYNE2 SYNGAP1 SYNM SYNPO2 SYPL2 SYT11 SYTL2 TACC1 TAF5L TAFA4 TAGLN TANC1 TAS2R9 TASP1 TBC1D1 TBC1D19 TBC1D23 TBC1D2B TBL1X TBX15 TBX18 TBX2 TBX3 TBX4 TBX5 TCAF1 TCEAL1 TCEAL4 TCEAL7 TCF12 TCF21 TCF4 TCIM TEAD1 TEAD2 TEAD3 TENT5A TESC TET1 TEX14 TFPI TGFB1I1 TGFB2 TGFB3 THBS1 THPO THY1 TIMP1 TINAGL1 TJP1 TLCD5 TLE1 TLE2 TLN1 TMEM106C TMEM108 TMEM131 TMEM184B TMEM200A TMEM200B TMEM204 TMEM266 TMEM47 TMEM74B TMOD1 TMTC3 TMX3 TNFRSF21 TNKS TNRC6C TNS1 TNS2 TP53TG5 TPM1 TPM2 TPM4 TPPP2 TPPP3 TRAF5 TRAK1 TRAK2 TRAM2 TRERF1 TREX1 TRIB2 TRIM2 TRIM37 TRIM42 TRIM77 TRIO TRIP10 TRPC1 TRPC3 TRPC4 TRPC6 TRPV2 TSHZ3 TTC17 TTC23 TTC28 TTC7B TTLL7 TUBA1A TUBB4A TUBB6 TULP3 TWIST1 TWIST2 UACA UBA2 UBE2E2 UBR1 UBR3 UBR4 UCK2 UCMA UGGT2 UNC13A UNC5C UNC5D USP11 USP13 USP47 UST UTRN UXS1 VASH2 VASN VAX1 VCL VGLL3 VIM VMP1 VN1R2 VPS13D VSNL1 VSTM4 VWA8 WASF3 WDFY3 WDR17 WDR35 WDR41 WFDC1 WLS WNK2 WNT3A WNT6 WRN WTIP XYLT1 YAP1 YBX2 YPEL2 ZBTB16 ZBTB20 ZBTB38 ZBTB46 ZC3H12B ZCCHC14 ZCCHC24 ZEB1 ZEB2 ZFHX3 ZFP41 ZFP92 ZFPM2 ZFTA ZIM3 ZMAT3 ZNF135 ZNF154 ZNF208 ZNF217 ZNF219 ZNF417 ZNF479 ZNF521 ZNF532 ZNF536 ZNF551 ZNF565 ZNF618 ZNF641 ZNF676 ZNF697 ZNF703 ZNF704 ZNF711 ZNF727 ZNF728 ZNF804A ZNF81 ZNF99 ZP1 ZSCAN18 ZSWIM5 ZUP1
Column: media-9.xlsx-Pericyte_up-feature

Paper: PMC7924267 (part 10 of 11)
